Paper: PMC4037214
Gene lists read by software from the paper's tables and supplementary files (Rummagene). Names were converted to human gene symbols, whatever the organism studied; row order is not kept.

Column: pone.0098419.s006.docx-0-Gene_symbol
Caption: were preliminarily identified by univariate Cox regression. Sixty-nine RNAs were selected for further analysis (**Table S2**)  RNAs preliminarily selected by univariate Cox regression (n = 69). RNAs up-regulated and risky (HR>1) or down-regulated and protective (HR<1) in GBM versus normal control. NA, not available.(DOCX)  Click here for additional data file
Genes (66): AEBP1 ANG ANXA2 ATP13A3 BASP1 BST2 BZW1 C1R C1RL C1S CD44 CHI3L1 CISD1 CLEC2B CLEC5A CTNNA1 DIRAS3 DLGAP1 DNAJC10 DRAM1 DRC9 DUSP6 EFEMP2 EMP3 FKBP9 FMOD FNDC3B GANAB GNG12 HSPA5 IGFBP2 IL1RAP IL1RAPL1 KATNB1 LGALS3 LMAN2 MR1 MSN MYD88 NMI NMT2 P4HB PCSK1N PDPN PLA2G5 PPA1 PTX3 PYGL R3HDM1 REPS2 RNASE4 RUBCNL SDF4 SERPING1 SLC25A20 SLC27A3 SLC2A10 SLC43A3 STAT3 TAGLN2 TENT5A TIMP1 UPP1 WWTR1 ZNF248 ZNF804A
